Paper: PMC12548909
Source: Rummagene, which extracts columns of genes from supplementary tables. Genes are given as human symbols even where the study used another organism, and not in the table's order.

Column: ppat.1013605.s015.docx-0-Gene_name
Genes (8): DGAT1, PLD1, KDM1A, AGPAT3, GPAM, GPAT4, FAS, KDM1B
